Paper: PMC6389095
Source: Rummagene, which extracts columns of genes from supplementary tables. Genes are given as human symbols even where the study used another organism, and not in the table's order.

Column: 40659_2017_Article_139.nxml--BC_susceptibility_gene
Caption: Both reports concluded that these variants are associated with increased risk of BC (Table **5**)  Mutations or variations in other breast cancer susceptibility genes in Central and South American populationsTP53TP53CHEK2MTHFRGSTM1RAD51ATMBARD1FGFR2MAP3K1TOX32q35PALB2CHEK2 1100delCXRCC1FGR2BARD1RAD51D
Genes (10): ATM, BARD1, FGFR2, GSTM1, MTHFR, PALB2, RAD51, TOX3, TP53, XRCC1
